Paper: PMC9886283 (part 43 of 238)
Gene lists read by software from the paper's tables and supplementary files (Rummagene). Names were converted to human gene symbols, whatever the organism studied; row order is not kept.

Column: Table1.XLSX-target_module_up_symbol-Unnamed_218
Caption: Click here for additional data file
Genes (2441): AAAS AADAC AAK1 ABCB9 ABCC10 ABCD1 ABCE1 ABHD10 ABHD17B ABHD4 ABHD6 ABR ACAA1 ACACA ACAN ACKR3 ACLY ACOT7 ACP1 ACP5 ACSBG1 ACSL1 ACSL3 ACSM5 ACTN1 ACTN3 ACTR3B ACTR5 ACVR1 ACVR2A ACVRL1 ADA2 ADAM11 ADAM17 ADAM23 ADAM28 ADAM30 ADAMTS6 ADAP2 ADAT1 ADCY1 ADCY3 ADCY8 ADGRB3 ADGRE5 ADGRG2 ADH1A ADO ADORA3 ADPGK ADRB1 ADTRP AEBP1 AFG3L2 AGBL5 AGFG2 AGL AGR2 AHNAK2 AHR AIDA AIMP2 AJAP1 AK5 AKAP5 AKAP7 ALAS1 ALCAM ALDH1A3 ALDH3B1 ALDH5A1 ALDH9A1 ALDOB ALG3 ALG5 ALG8 ALPK1 ALPL AMD1 AMDHD2 AMMECR1 AMOT AMT ANAPC1 ANAPC2 ANAPC5 ANGPT1 ANGPT2 ANKRA2 ANKRD10 ANKRD12 ANKRD17 ANKRD49 ANKRD6 ANO2 ANP32A ANP32B AOC2 AP1G2 AP2M1 AP4E1 AP4S1 APBB2 APBB3 APC APC2 APOBEC3G APOE APOL1 APPBP2 APRT AQR ARF5 ARFGEF1 ARFGEF2 ARHGAP1 ARHGAP19 ARHGAP35 ARHGAP44 ARHGEF16 ARHGEF2 ARID1A ARID5B ARIH2 ARK2N ARL15 ARL2 ARL4C ARL5A ARL6IP4 ARMC7 ARMCX4 ARPC1A ARPC3 ARPC5L ARSA ARSB ART4 ASAP1 ASB1 ASIC3 ASNSD1 ASPM ASTN1 ATAT1 ATF6 ATG2B ATG4B ATP13A2 ATP1B1 ATP2C1 ATP5F1B ATP5F1C ATP5MC1 ATP5MG ATP5PF ATP6V0A1 ATP6V0E2 ATP6V1B2 ATP6V1G1 ATP7A ATP7B ATR ATXN10 AUH AURKAIP1 AVPI1 AVPR1A AXIN1 AXL AZI2 B3GALT4 B3GAT3 B3GNT4 B4GALNT1 B4GALT6 B4GAT1 BAG3 BAIAP2 BAIAP3 BATF3 BAZ1B BBS10 BCAN BCAS1 BCCIP BCL2 BCL7B BCLAF1 BDH1 BEND5 BET1L BEX1 BFSP1 BGN BHLHE40 BHLHE41 BID BIN1 BIRC5 BLCAP BLMH BLTP2 BLVRB BMI1 BMP1 BMP2 BMP4 BMPR1A BMPR2 BMS1 BNC1 BNC2 BNIP1 BNIP2 BNIP3 BNIP3L BOLA1 BOP1 BORCS6 BPGM BPNT2 BRCA1 BRD2 BRD8 BRINP1 BRINP2 BRMS1 BRSK2 BSDC1 BSN BST2 BTBD2 BTBD8 BTG3 BTK BTN2A1 BTN2A2 BTN3A2 BTRC BUB1 BUB1B BUB3 C10orf88 C10orf95 C1D C1GALT1 C1RL C21orf91 C2CD2 C2CD2L C2CD5 C2orf68 C2orf72 C4BPB C5orf15 C9orf78 CA11 CA4 CA5B CAB39L CABP1 CABYR CACNA1C CACNA1G CACNA2D2 CACNB4 CACNG2 CACYBP CALCOCO1 CALCRL CALM3 CALU CALY CAMK1D CAMK1G CAMK2B CAMK4 CAMP CAMSAP2 CAND1 CAPG CAPN1 CAPNS1 CARD8 CARF CASK CASP10 CASP2 CASP4 CASP7 CASP8 CASS4 CASZ1 CAVIN1 CBFA2T3 CBFB CBLB CBX3 CBY1 CCDC121 CCDC134 CCDC15 CCDC81 CCDC85B CCDC92 CCDC93 CCL11 CCL18 CCL8 CCNA1 CCNA2 CCNB1IP1 CCND1 CCND3 CCNE2 CCNF CCP110 CCT2 CCT6A CCT7 CCT8 CD14 CD151 CD164 CD19 CD1D CD248 CD2BP2 CD37 CD3E CD3G CD48 CD7 CD82 CD86 CDC123 CDC20 CDC42 CDC42EP1 CDC6 CDCA4 CDCP1 CDH1 CDH10 CDH11 CDH13 CDH16 CDH2 CDH8 CDH9 CDIP1 CDK14 CDK17 CDK19 CDK20 CDK2AP1 CDK3 CDK5R1 CDK5RAP3 CDK6 CDK7 CDKN1A CDKN1C CDKN2B CDKN3 CDON CDS2 CEACAM6 CEBPZ CENPA CENPE CEP164 CEP250 CEP70 CEP83 CERK CERS2 CERS4 CES1 CETN2 CFAP46 CFB CFDP1 CFLAR CHD7 CHEK1 CHEK2 CHI3L2 CHKB CHL1 CHMP2A CHMP6 CHMP7 CHP1 CHPF CHRNA10 CIAO3 CIDEC CILP CIRSR CISD1 CKAP2 CKLF CKS1B CKS2 CLASP2 CLASRP CLCN2 CLCN5 CLCN7 CLEC10A CLEC1A CLINT1 CLIP2 CLK3 CLK4 CLP1 CLPB CLSTN1 CLSTN2 CMA1 CMC2 CNIH4 CNKSR1 CNOT7 CNPY3 COA1 COIL COL14A1 COL1A2 COL4A5 COL6A1 COL8A2 COLEC12 COLQ COMMD10 COMMD4 COMP COPB2 COPS2 COPS4 COPZ2 COQ10B COQ3 COQ7 COQ8A COQ9 CORIN COX10 COX8A CPA4 CPED1 CPLANE1 CPNE1 CPNE3 CPNE6 CPSF1 CPSF6 CPSF7 CPVL CRB1 CRBN CREB3 CRELD1 CRIP1 CROCC CROT CRYBG2 CRYZ CRYZL1 CSDE1 CSF1 CSF2 CSGALNACT1 CSGALNACT2 CSK CSPG4 CSPP1 CSRNP2 CSRNP3 CST7 CSTB CTDNEP1 CTPS2 CTSA CTSD CUBN CUEDC1 CUL2 CUL4B CUL9 CXCL1 CXCL2 CXCL6 CXCR4 CXXC4 CYBA CYCS CYFIP1 CYLD CYP1B1 CYP20A1 CYP2D6 CYP2E1 CYP2J2 CYP2R1 CYP46A1 CYP4F11 CYP7A1 CYP7B1 CYTH1 CYTH2 CYTH3 CYTIP DAAM2 DACH1 DAGLA DAP DAPP1 DBF4 DBF4B DCAF10 DCAF11 DCAF4 DCHS1 DCK DCLRE1A DCPS DCTN3 DCXR DDA1 DDAH2 DDB2 DDIT3 DDR2 DDX11 DDX21 DDX42 DDX46 DDX49 DEAF1 DEFB1 DELE1 DENND2D DESI2 DFFA DGKA DGKI DGKQ DGLUCY DHDDS DHODH DHRS7 DHX16 DHX29 DHX35 DHX57 DIAPH2 DIMT1 DIO1 DIPK2B DKC1 DLC1 DLGAP5 DMAC2L DMXL1 DMXL2 DNAI2 DNAI4 DNAJB1 DNAJB14 DNAJB4 DNAJB5 DNAJB6 DNAJC10 DNAJC2 DNMT3B DOCK1 DOK5 DOLK DPAGT1 DPEP1 DPH2 DPH5 DPP6 DPY19L1 DPYD DRAM1 DRAP1 DRICH1 DROSHA DSC1 DSCC1 DSE DTNB DTX4 DTYMK DUSP12 DUSP14 DUSP3 DUSP4 DUSP6 DVL1 DVL2 DXO DYNC1I2 DYNLRB1 DYNLT1 DYNLT3 DYRK1B E2F2 ECHS1 ECI2 EDEM1 EDF1 EDIL3 EEA1 EED EFCAB11 EFCAB14 EFCC1 EFNB3 EFS EGF EGFR EGLN1 EGR1 EGR3 EHD2 EIF1 EIF3B EIF3F EIF4A1 EIF4A3 EIF4B EIF4EBP1 EIF4H EIPR1 ELAPOR1 ELAVL1 ELF1 ELF4 ELK3 ELK4 ELMO2 ELOA ELOVL6 ELP1 EMC1 EMC7 EMP2 EMP3 EMSY ENC1 ENDOG ENGASE ENO1 ENO3 ENOPH1 ENPP4 ENSA ENTPD1 ENTREP2 EOLA2 EPB41L2 EPCAM EPHA3 EPHB1 EPRS1 EPS8L1 ERAP2 ERCC5 ERG28 ERH ERI2 ERMAP ERO1A ERP29 ESPL1 ESRP2 ESRRG ETFB ETFDH ETV5 ETV6 EVA1B EVPL EXO1 EXOC5 EXOSC2 EXOSC9 EXT2 EYA2 EYA3 EYA4 EZH2 F2R FA2H FABP3 FAIM FAM111A FAM120A FAM13B FAM149A FAM162A FAM168A FAM193A FAM216A FAM222B FAM3C FAM50A FAM53C FAM8A1 FANCE FARP1 FAS FAXDC2 FBXL12 FBXL14 FBXL2 FBXL7 FBXO11 FBXO2 FBXW4 FCER1G FCGR2C FDXR FEM1C FEZF2 FGFR2 FHIT FKBP10 FKBP14 FKBP3 FKTN FLI1 FLOT1 FLRT1 FLRT2 FLT4 FMO4 FOXA1 FOXD2 FOXE1 FOXM1 FOXO4 FPR3 FRMPD4 FRS2 FRY FUBP1 FUT1 FUT6 FXYD7 FYCO1 FZD9 G3BP2 GABBR1 GABBR2 GABRA1 GABRB1 GABRD GAD2 GADD45A GADD45B GALC GALNT7 GALT GAMT GARRE1 GATA2 GCC2 GCK GCLC GCNT3 GDAP2 GDI1 GDPD3 GDPD5 GEMIN2 GEMIN4 GEMIN6 GFOD1 GFPT1 GFUS GGPS1 GGT5 GIPC1 GJA4 GJA5 GK GLG1 GLI2 GLI3 GLRX5 GLS2 GLT8D2 GLYR1 GM2A GMFB GMIP GMPR2 GNA11 GNA15 GNAI1 GNAI2 GNB5 GNG10 GNG12 GNPDA1 GOLGA1 GOLGA2 GOLGA3 GOLGA5 GON4L GOSR2 GPATCH2L GPATCH8 GPC1 GPC5 GPD1L GPER1 GPNMB GPR132 GPR161 GPR162 GPR176 GPR183 GPR37L1 GPR63 GPR87 GPRASP1 GPS1 GPT GPX7 GRAP GRB10 GREB1L GREM2 GRHL2 GRHPR GRIA4 GRIK1 GRK3 GRK6 GRM5 GRN GRSF1 GSK3A GSS GSTK1 GSTZ1 GTF3A GTF3C1 GTF3C3 GTF3C4 GTPBP2 GUCY1A1 GULP1 GYS1 GYS2 H1-10 H1-2 H1-3 H2AC13 H2AC18 H2BC21 H2BC5 H2BC9 H3-3B HAPLN2 HBB HBP1 HDAC2 HECA HECTD3 HERC2 HES2 HEXA HEY2 HGD HIBCH HIC2 HIF3A HIGD1A HIGD1B HIGD2A HIP1 HLA-C HLTF HLX HMG20A HMGA1 HMGA2 HMGB1 HMGCL HMMR HNRNPA1 HNRNPA2B1 HNRNPA3 HNRNPAB HNRNPF HNRNPK HNRNPR HOOK1 HOOK2 HOXA11 HOXB7 HOXC4 HOXC6 HOXD11 HOXD3 HP HPCAL1 HPF1 HPGDS HPS1 HPS4 HPSE2 HS2ST1 HS6ST1 HSD17B12 HSD17B3 HSD17B8 HSDL2 HSP90B1 HSPA14 HSPA1A HSPA8 HSPA9 HSPB3 HSPB6 HSPD1 HSPE1 HSPG2 HTR1E HUS1 HYOU1 IBTK ICAM3 ICAM5 ICMT ICOSLG IDE IDUA IFFO1 IFI16 IFIH1 IFIT3 IFIT5 IFNAR1 IFT122 IFT140 IFT20 IFT22 IFT46 IFT52 IFT56 IFT70A IGF1R IGFBP7 IGHMBP2 IGSF9B IKBKB IKBKE IKZF5 IL11RA IL12RB2 IL13RA1 IL15RA IL16 IL1A IL1B IL33R IL36RN IL4R IL6ST IMMT IMP3 IMPA1 IMPA2 IMPDH1 IMPDH2 INAVA ING4 INKA2 INPP1 INPP4B INPP5J INPP5K INSIG1 INSM1 INTS15 INTS6 INVS IPO5 IPO7 IPO9 IQSEC2 IQSEC3 IRAG2 IRAK1 IRAK3 IRF4 IRF9 IRS1 IRX4 ISG20 ISG20L2 ISOC1 ITFG1 ITGA2 ITGA3 ITGA4 ITGA8 ITGAE ITGAM ITGAV ITGB1 ITGB2 ITGB3BP ITGB5 ITGB7 ITM2A ITPKA ITPKC ITPR3 ITPRID2 ITSN1 JADE1 JADE2 JAK1 JCAD JCHAIN JHY JMJD4 JOSD1 JPH2 JPT1 JUN KALRN KANSL2 KAT6B KCNA1 KCNAB3 KCNB1 KCNC4 KCNE4 KCNIP2 KCNJ15 KCNJ3 KCNJ4 KCNJ9 KCNK2 KCNK7 KCNMB1 KCNS3 KCNV1 KCTD14 KCTD17 KCTD20 KCTD5 KCTD7 KDELR2 KDM4C KDM5A KDM6A KDM6B KHDC4 KHDRBS1 KHSRP KIAA0232 KIAA0319 KIAA0753 KIF14 KIF20A KIF2C KIF3C KIF4A KIF5C KLF10 KLF5 KLHDC3 KLHL25 KLHL29 KLHL7 KLHL9 KLK13 KMO KNL1 KPNA1 KPNB1 KRCC1 KREMEN2 KRT16 KRT31 KRT37 KYNU LAMB4 LAMC1 LAMC2 LAMTOR3 LAMTOR5 LANCL1 LARP1 LASP1 LAX1 LCMT2 LCN2 LCOR LCP1 LDB3 LDLR LEP LEPR LETM1 LGALS8 LGI1 LGMN LHFPL6 LIAS LIG1 LIMS1 LIMS2 LMBRD1 LMF2 LMNB1 LMO1 LMTK2 LPAR3 LPCAT1 LPGAT1 LPXN LRCH4 LRIG2 LRP10 LRPPRC LRRC1 LRRC14 LRRC32 LRRC8B LRRFIP1 LRRFIP2 LRRK1 LRRN2 LSM2 LSM3 LSM4 LSM6 LTA4H LTBP3 LYN LYRM4 M6PR MACROD1 MAD2L1 MAD2L1BP MADD MAFF MAK MAK16 MAN1A1 MAN1A2 MAN2A2 MAN2B2 MANBA MAOB MAP1A MAP2 MAP2K3 MAP3K12 MAP3K13 MAP3K4 MAP3K7CL MAPK1IP1L MAPK3 MAPK7 MAPK8IP2 MAPK8IP3 MAPRE2 MARCKSL1 MAST2 MAST3 MATCAP2 MATK MATN2 MAU2 MAZ MBD1 MBIP MBNL1 MBNL2 MBOAT2 MCAT MCC MCM6 MCM7 MCM9 MCOLN1 MCOLN3 MCRS1 MDH2 ME1 MED12 MED17 MED28 MELK MET METAP2 METRN METTL17 MFGE8 MGAT1 MGAT2 MGAT3 MGST3 MICA MICAL2 MICALL1 MID2 MIEF1 MINDY1 MIS12 MITF MKRN2 MLH1 MLH3 MLLT11 MLX MLYCD MMP1 MMP16 MMP19 MMP2 MMP28 MMRN2 MNMIP1 MNX1 MOAP1 MORF4L2 MOSPD1 MOXD1 MPP2 MPRIP MR1 MRM1 MROH7 MRPL17 MRPL18 MRPL20 MRPL23 MRPL3 MRPL42 MRPS22 MRPS28 MRPS34 MRPS35 MRTO4 MS4A1 MSH3 MSL1 MSL2 MSMO1 MSN MSR1 MSRA MSRB1 MTA2 MTCH2 MTFR1 MTHFD2 MTIF2 MTM1 MTMR12 MTSS2 MUS81 MVP MXRA8 MYB MYC MYCBP2 MYCT1 MYDGF MYG1 MYL6B MYLIP MYO16 MYO5C MYO9B MZF1 N4BP2L1 N4BP3 NAA15 NAA35 NAA50 NAALADL1 NAB2 NABP1 NABP2 NACAD NADSYN1 NALF2 NAP1L1 NARS1 NARS2 NBN NCAPG NCAPG2 NCBP2 NCF2 NCK2 NCOA3 NCS1 NCSTN NDC80 NDST3 NDUFA1 NDUFA10 NDUFAB1 NDUFC1 NEB NECAB2 NEK3 NEMP1 NENF NEO1 NEU1 NEU3 NFATC3 NFATC4 NFKBIA NFKBIB NFKBIE NFYB NHERF2 NHP2 NINL NIP7 NIPA2 NIPSNAP1 NIPSNAP3B NIT2 NLK NME3 NME6 NMRK1 NNT NOAZFP NOC3L NOCT NOL12 NOP53 NOTCH4 NOVA2 NPC1 NPC2 NPLOC4 NPM3 NPR3 NPRL3 NPY NQO1 NR1H2 NR2F2 NRDE2 NRG2 NRIP1 NRIP2 NRL NRP1 NRSN2 NSA2 NSF NSMF NT5C2 NTAQ1 NTF3 NUCB2 NUCKS1 NUDT15 NUDT18 NUDT9 NUP107 NUP133 NUP160 NUP188 NUP205 NUP37 NUP42 NUP54 NUP62 NUP88 NUP93 NUPR1 NXF1 NXPH4 NYNRIN OAT OAZ2 OBSL1 OCA2 OCEL1 ODC1 ODF2 OFD1 OGFOD3 OGFR OGFRL1 OGT OIP5 OLFML1 OLR1 OPCML OR10H3 OR12D3 ORC1 ORM1 ORMDL2 OS9 OSER1 OSGIN1 OSTM1 OVOL2 OXSM P2RX1 P2RY13 P4HA2 PACSIN3 PADI2 PAFAH1B1 PAFAH2 PAK1 PAK4 PAK5 PALLD PAOX PAPOLA PAPOLG PARD6A PARM1 PARN PARP3 PAX6 PBRM1 PBXIP1 PCCB PCDH1 PCDH17 PCDH7 PCDHB11 PCDHB12 PCDHGA3 PCGF1 PCGF2 PCLAF PCMT1 PCSK2 PDCD5 PDCD6IP PDE1B PDE4A PDE6B PDE6D PDIA5 PDK2 PDLIM4 PDLIM5 PDLIM7 PDPK1 PDPN PDS5A PDS5B PDSS2 PDXK PDZD7 PEBP1 PECR PER2 PEX11A PEX11B PEX16 PEX2 PFKFB4 PFN2 PGD PGLYRP4 PGM1 PGPEP1 PHB1 PHC1 PHGDH PHKG2 PHLPP1 PHTF2 PI4K2A PI4KA PIDD1 PIGB PIGF PIGH PIGP PIGT PIK3CA PIK3CD PIK3IP1 PIK3R4 PILRA PIN4 PIP4K2B PIR PKD2 PKP2 PLA2G15 PLAAT1 PLAT PLCB3 PLCG1 PLCL1 PLD3 PLEKHA4 PLEKHA6 PLEKHB1 PLEKHJ1 PLGRKT PLK1 PLK3 PLN PLOD1 PLPP1 PLS1 PMAIP1 PMM2 PMPCB PNKP PNPLA3 PODXL2 POF1B POGLUT2 POLA2 POLB POLD2 POLD4 POLDIP2 POLE2 POLR1C POLR2F POLR2G POLR2H POLR2I POLR3G POLRMT POMP POP1 POP5 POP7 POPDC2 POSTN POU6F1 PPA1 PPARD PPBP PPCDC PPFIBP1 PPIE PPIH PPM1D PPM1E PPOX PPP1CA PPP1R12A PPP1R13B PPP1R15A PPP1R16B PPP1R2 PPP2CA PPP2CB PPP2R1A PPP2R2A PPP2R3A PPP2R3B PPP2R5B PPP4C PRAF2 PRAMEF10 PRC1 PRDM2 PRELP PRKAB2 PRKAG2 PRKAR1B PRKAR2A PRKAR2B PRKCH PRKCQ PRKDC PRKG1 PRKX PRMT2IP PRMT5 PRNP PRORP PROS1 PROZ PRPF31 PRPF39 PRPF40A PRPH2 PRPS2 PRPSAP1 PRRC2C PRRG1 PRRG2 PRRX1 PRSS23 PRSS8 PRUNE1 PSAP PSKH1 PSMA4 PSMC3IP PSMC6 PSMD11 PSMD13 PSME3 PSMF1 PSMG1 PSTPIP1 PSTPIP2 PTBP1 PTBP3 PTCH2 PTER PTGDS PTGER4 PTGES3 PTGIR PTGS1 PTGS2 PTMS PTN PTPN13 PTPN18 PTPN2 PTPN9 PTPRC PTPRN PTPRT PTTG1 PTX3 PUDP PUM2 PUS3 PUS7L PWP2 QDPR QSOX1 QTRT2 R3HCC1L R3HDM2 RAB11B RAB11FIP1 RAB11FIP5 RAB21 RAB27A RAB28 RAB29 RAB31 RAB3A RAB4A RAB4B RAB7A RACGAP1 RAD1 RAD17 RAD23B RAD51B RAD9A RADX RAE1 RAI2 RALA RALB RALGPS1 RALY RANBP1 RANBP17 RANBP6 RANGAP1 RAP1GAP2 RAPGEF3 RAPGEF4 RARB RASA2 RASGRF1 RASL11B RASSF2 RB1CC1 RBBP4 RBBP5 RBBP7 RBFOX1 RBKS RBM10 RBM19 RBM25 RBM26 RBM41 RBM6 RBMS2 RCC1L RCHY1 RCN3 RDH5 RECK REEP4 REEP5 RELB REM1 REPIN1 RER1 RERE RETREG1 RETREG3 RFC5 RFX7 RGL2 RGN RGP1 RGS2 RGS5 RGS6 RGS9 RHCE RHEB RHOC RHOG RHOQ RIC3 RIMS1 RIMS3 RIOK2 RIOK3 RIOX2 RIPK1 RITA1 RLF RMC1 RMDN3 RNASEH1 RNF115 RNF122 RNF130 RNF138 RNF170 RNF187 RNF2 RNF25 RNF34 RNF40 RNF41 RNF44 RNF6 RNPEP RO60 ROBO4 ROM1 ROR1 RORC RPA1 RPA2 RPE RPL10 RPL13A RPL23A RPL26L1 RPL27 RPL28 RPL30 RPL35 RPL36 RPL36AL RPL37A RPL39L RPLP0 RPP30 RPP38 RPRD2 RPS14 RPS19 RPS2 RPS23 RPS24 RPS27A RPS27L RPS3A RPS6KA1 RPS6KA2 RPS6KA6 RPS6KB2 RPS7 RPSA RPUSD2 RRAGD RRAS RRAS2 RRM1 RRN3 RRP15 RRP8 RRS1 RSRC2 RTCA RTL8C RTN4 RTRAF RUFY1 RUSC1 RUSC2 RUSF1 RUVBL1 RWDD1 RYBP RYR3 S100A4 S100PBP S1PR5 SACM1L SACS SALL2 SAMD4B SAMM50 SAR1B SAT1 SATB1 SBSPON SCAF8 SCAMP2 SCAMP5 SCAND1 SCARB1 SCARF1 SCCPDH SCEL SCFD1 SCMH1 SCML1 SCML2 SCN3B SCN7A SCN8A SCRN3 SCYL2 SDC3 SDHAF1 SDHB SEC23A SEC23IP SEC24A SEC24B SEC24C SEC24D SEC31A SEC61A1 SEC63 SEL1L3 SELENOT SELENOW SELL SEMA3F SEMA4D SEMA6D SEPHS2 SERINC3 SERINC5 SERP1 SERPINA1 SERPINB6 SERPINE1 SESN1 SETD3 SETX SEZ6L SF3B2 SF3B3 SFMBT1 SFPQ SFXN1 SGK1 SGPL1 SGTA SH3BP5 SH3GL1 SH3GLB1 SH3YL1 SHANK2 SHFL SHLD2 SHOC2 SIDT2 SIKE1 SIM1 SIRT1 SIRT3 SIRT4 SKI SKIC2 SKIC8 SKP1 SLC11A2 SLC12A4 SLC13A3 SLC15A3 SLC16A2 SLC16A6 SLC19A1 SLC1A4 SLC20A2 SLC22A17 SLC25A11 SLC25A13 SLC25A24 SLC25A28 SLC25A3 SLC25A32 SLC25A37 SLC25A4 SLC25A46 SLC26A2 SLC27A2 SLC27A6 SLC28A3 SLC2A10 SLC2A6 SLC30A9 SLC35A1 SLC35B1 SLC35D2 SLC35E2B SLC36A1 SLC37A1 SLC37A4 SLC39A6 SLC3A2 SLC46A3 SLC4A2 SLC4A3 SLC50A1 SLC6A14 SLC6A6 SLC6A9 SLC7A1 SLC7A10 SLC7A11 SLC7A6 SLC7A8 SLC8B1 SLCO1A2 SLCO3A1 SLF2 SLIRP SLIT1 SLK SLTM SMAD2 SMAD4 SMAGP SMARCAL1 SMARCB1 SMARCC1 SMARCE1 SMC4 SMC5 SMC6 SMIM7 SMNDC1 SMOX SMYD5 SNAI1 SNAP25 SNAP29 SNAPC2 SNAPC3 SNAPC4 SNCAIP SNCB SNRK SNRPD3 SNRPF SNUPN SNX1 SNX11 SNX13 SNX27 SOCS1 SOCS2 SOCS3 SOD1 SORBS1 SORBS3 SORCS3 SORD SORT1 SOX12 SOX15 SOX18 SOX2 SOX21 SOX4 SP4 SPAG4 SPAG5 SPAG7 SPARCL1 SPATS2 SPDL1 SPG21 SPIDR SPOCK3 SPOUT1 SPP1 SPRY2 SPTAN1 SPTBN2 SRBD1 SRC SRF SRGAP3 SRP72 SRPRB SRPX2 SRR SRRM1 SRSF4 SRSF6 SRSF7 SS18L2 SSBP2 SSNA1 SSPN SSR1 SSR3 ST14 ST3GAL1 ST3GAL2 ST3GAL5 ST6GALNAC2 ST7 STAG1 STAG2 STAM STAMBP STAP2 STAT1 STAT6 STAU1 STC1 STC2 STEAP1 STIMATE STK10 STK17A STK24 STK25 STK38L STK4 STMN1 STRADA STRAP STRN STX12 STX16 STX1A STX3 STX4 STXBP5L SUB1 SUCO SULF1 SULT2B1 SUN2 SUPT7L SURF1 SUV39H1 SUV39H2 SV2A SVEP1 SYBU SYK SYN1 SYNDIG1 SYNGR1 SYNGR3 SYNJ1 SYNM SYP SYPL1 SZT2 TAB2 TACC3 TACSTD2 TADA3 TAF1C TAF4B TALDO1 TANK TAPBP TARBP1 TAS2R16 TASOR TASOR2 TATDN2 TBC1D1 TBC1D13 TBC1D19 TBC1D31 TBC1D4 TBCD TBL1X TBL2 TBP TBX6 TBXA2R TCEA1 TCEAL2 TCF15 TCF21 TCF25 TCN2 TCTN1 TDP1 TDRD7 TEFM TESK2 TEX261 TF TFB2M TFE3 TFG TFIP11 TFPT TGFBI TGFBR3 TGS1 THAP1 THAP10 THNSL2 THOC2 THTPA THUMPD2 THYN1 TIAM1 TIMM17A TIMM17B TIMM44 TIMM50 TIMP2 TIPARP TIPIN TLCD3A TLK2 TLN2 TM2D1 TMBIM6 TMED10 TMED3 TMEM106C TMEM115 TMEM120B TMEM127 TMEM132A TMEM134 TMEM140 TMEM151B TMEM185B TMEM208 TMEM243 TMEM248 TMEM258 TMEM40 TMEM63A TMEM74B TMEM97 TMEM9B TMOD2 TMT1A TNC TNFAIP3 TNFRSF10B TNFRSF12A TNFSF8 TNK1 TNKS TNNI3K TNS4 TOB2 TOMM22 TOR3A TP53 TP53BP2 TP53I3 TP73 TPM1 TPM4 TPMT TPP1 TPPP TPRKB TPX2 TRAF3IP3 TRAK2 TRANK1 TRAPPC10 TRAPPC2L TRAPPC4 TREM1 TRIB3 TRIM13 TRIM14 TRIM31 TRIM32 TRIM36 TRIM46 TRIP10 TRIP11 TRIP12 TRIP4 TRIP6 TRMT112 TRMT2B TRMT61A TRMU TRO TROAP TRPC6 TRPM4 TSC22D3 TSKU TSLIG2 TSPAN12 TSPAN15 TSPAN3 TSPAN6 TSPAN8 TSPYL4 TSSC4 TTC28 TTC33 TTC9 TTI1 TTK TTLL1 TTLL7 TTPAL TTYH1 TUBA8 TUBB TUBB3 TUBB6 TULP3 TUSC2 TUSC3 TUT1 TVP23B TWF2 TXLNA TXN2 TXNRD1 TYMP U2AF2 U2SURP UAP1 UBA2 UBAP2L UBE2C UBE2D2 UBE2E1 UBE2K UBE2L6 UBE2M UBE2S UBE2Z UBE3A UBE3B UBE3C UBL3 UBN1 UBQLN2 UBR7 UBXN2B UCKL1 UFM1 UFSP2 UGP2 UNC13B UNC5C UNC93A UNG UQCR11 UQCRH URB1 URGCP USF2 USP13 USP19 USP20 USP27X USP3 USP32 USP34 UTP18 UTP3 UVRAG UXS1 UXT VAMP1 VAPB VAT1 VAV2 VDAC2 VEZF1 VGLL4 VHL VIPAS39 VKORC1 VLDLR VNN2 VPS13B VPS37B VPS37C VPS51 VPS8 VPS9D1 VRK1 WAPL WASF3 WBP2 WBP4 WDR1 WDR12 WDR45 WDR7 WDR76 WDR82 WDTC1 WEE1 WFS1 WIF1 WIPI1 WLS WNK1 WNT5A WNT6 WNT7A WRAP73 WT1 XPOT XRCC5 XYLT2 YIPF3 YIPF4 YJU2B YLPM1 YOD1 YPEL5 YTHDF1 YWHAH ZBED5 ZBTB22 ZBTB3 ZBTB39 ZBTB7A ZBTB7B ZC3H11A ZC3H12A ZC3H7A ZDHHC24 ZFAND5 ZFP2 ZFP36 ZFPM2 ZFYVE26 ZMAT3 ZMIZ2 ZNF112 ZNF117 ZNF136 ZNF143 ZNF154 ZNF195 ZNF197 ZNF211 ZNF215 ZNF219 ZNF225 ZNF226 ZNF227 ZNF250 ZNF274 ZNF276 ZNF277 ZNF280B ZNF280D ZNF324 ZNF337 ZNF34 ZNF343 ZNF35 ZNF384 ZNF408 ZNF423 ZNF430 ZNF446 ZNF451 ZNF467 ZNF484 ZNF500 ZNF510 ZNF512B ZNF516 ZNF518A ZNF550 ZNF557 ZNF586 ZNF589 ZNF609 ZNF623 ZNF629 ZNF638 ZNF654 ZNF667 ZNF669 ZNF672 ZNF688 ZNF74 ZNF783 ZNHIT1 ZNHIT3 ZSCAN9 ZSWIM8 ZYX
